Source: Rummagene, which extracts columns of genes from supplementary tables. Genes are given as human symbols even where the study used another organism, and not in the table's order.

Genes (2004): ERP29 CD47 SF3B6 DLST PAXX RPS2 GAP43 UFL1 NHP2 GPT LAMB1 PSMD7 HSD17B8 MRPS18A ST6GALNAC1 AOC1 MPST RPL32 SDHB WASF2 ST14 GNB1 KRT8 MRPL4 PMM2 RPL15 S100A13 F13A1 CCT5 TECR HSPA5 SSBP1 SMTN STAU1 RRBP1 MRPL22 PHLDB1 STT3A GPI OLA1 C6 COPS3 B2M ATL3 STXBP3 LAMTOR5 SERPING1 COL6A1 THUMPD1 ATP1B3 CDH17 CS SERBP1 ACTR1A PABPN1 HMGCS1 APOC3 CISD1 PSMD3 YWHAZ SLIRP AKR1B10 CTSA RCC1 SEC31A VPS26A HP1BP3 MCAM DHRS9 ORM1 CLEC3B NHERF2 AP2B1 UBTF VAMP3 PFDN2 TARS1 AGT CFHR1 CMA1 PIGR PAK1 ACBD3 PDHX DCN CYB5A PCCB DECR1 LDHB MYO6 PFN1 SDCBP2 RPS9 SUB1 AKR1A1 KPNB1 SORD ZMPSTE24 NDUFB1 HSP90AA1 CKMT1A OPLAH IGFBP2 DDX39B CTTN TPD52 PTGES2 MYOF EIF3A RAD23B EPB41 PTGR3 GFUS TAX1BP3 KGD4 CNOT12 PRPH PSMA1 ALDH18A1 DNAJB1 M6PR RBM47 YWHAE GDI1 RPL31 RPS28 PSMB6 SOD2 SEC61B CA2 PSMA5 CTSL EIF2S1 KRT34 TSPAN1 RHOG SAP18 EIF3J ANP32E VWF SLC4A1 CHCHD1 VPS37C SLC44A4 SF1 RAD23A PROCR EIF4G1 CAP1 LRBA PSMA4 HCCS GCC2 MIX23 PLA2G2A TMA7 PGAM5 HP EPRS1 SUCLG2 DDAH1 MYL6 FAM114A1 HSPA9 SLC12A2 UGDH SUMO1 LSR GLTP PDAP1 GOLGA3 MRPL50 CNN1 COL6A2 KTN1 RANBP2 TPPP3 RANBP3 CPSF7 PTRHD1 GC SNAP23 VWA5A PPL CHMP2B UAP1 PPP1R12B MRPL27 METAP1 LGALS3BP FBLN1 RPL37 RPS23 A2M HSPA4 SRM PCK1 VIL1 GOLGB1 PEBP1 HMBS UBE2V2 FH TAF15 NDUFS6 ECI1 PSMD11 S100A6 RPS20 GOT2 PSMA7 IFI16 NDUFA2 KRTAP3-1 CAT RPS17 SELENBP1 CPT2 RPS4X H2BC14 PABPC1 DNAJB11 SRRM1 CACYBP PPBP NUCKS1 SACK1H PACSIN2 RPL36A NDUFS1 ACAA2 CD151 ETFDH DYNC1I2 HIBADH SF3B5 XRCC6 SUCLG1 BCLAF1 SIRT5 GIPC1 COX7A2 LAMA4 ATP6V1E1 PRDX1 CNPY3 RPL14 FGA SH3GLB2 BCAP31 GPHN RPL38 NCEH1 PARP4 CAPG HEPH PPP1CA LRRC47 PDLIM7 ENO2 NIT2 HNRNPH3 CMPK1 NID1 CARMIL1 MRPS31 CHMP2A PITPNB ADRM1 BKGD SPR JCHAIN UCHL3 SYNCRIP SIAE ETHE1 UBA1 STMN1 PON1 APRT OGDH UGP2 VASP C3 COPG1 IFI30 KRT6C TPR DTYMK MT-CO2 NEDD4L RNASE2 DMBT1 HLA-C SSR1 LSM3 SEC23A PALLD LIMA1 H1-2 CALU CYC1 MACROH2A1 FDX1 GUSB LMO7 MYCBP MCCC2 CEACAM5 RTCB ECI2 SYTL2 SNRPD3 NPM3 TMED7 DNAJA1 PGM5 PRDX4 COX5A LSP1 ACOT13 VAT1 S100A9 PTMA PNN PEPD CD63 EIF5B SUMF2 NEXN CES1 ACY1 YBX3 HDDC3 HOOK1 TUBA4A PCCA HTRA2 MYH9 NAPA EIF3G LAMC2 NDUFA12 MFAP5 HBG2 CASK STRN PDXDC1 H1-3 DHX15 SPON1 RNASE4 RNASE3 CLIC6 CPPED1 CAPZA1 GNE SNX12 SELENOF ATP6V1B2 RALY QSOX1 COX6B1 PRKAR1A STOM AKR1B1 POLR2A DNM2 MRPL19 CASP1 DYNC1H1 COL3A1 CCT6A NONO JUP EIF3D P2RX4 LAMP2 LGALS3 ECHDC2 ALDOC TXNL1 SF3B4 EIF4H SNCA GCG GRB2 ITGA1 COL18A1 RABGGTB COL15A1 IFI35 SNAP29 FAF2 DSP COL4A1 CHCHD3 PGD MYDGF INSL5 TOP1 GAA SF3A3 NPEPPS SLC25A13 RBM25 EPHX2 ACTR3 CHCHD4 NACA STIM1 RPL34 MDH1 GYG1 DBT SLTM EPS8L1 MAP4 UQCRC1 PSME2 RPL6 LCN2 HEBP2 HNRNPA0 LGALS1 ARPC1B TM9SF3 STX7 STIP1 RPL7 SFN RPS27L PPIC MRPS10 RPS12 HSPB6 MRPS12 SH3KBP1 COL4A2 SRP19 LSM8 SLC2A1 TYMP EIF3K RAP1B KALRN EMC1 SULT1B1 MRPL11 CZIB RAB1A TNC EPB42 TUBB CBR4 ARFGAP2 DCXR RBBP4 OCIAD1 MRPS28 PTMS PPP2CA LAP3 PBLD CD9 SST RPS7 EPS8L3 CHGA PFDN1 RAVER1 HMGN1 RPL13 RPL19 CHMP4A RPS15A ALDH2 KPNA4 SNX2 GSTO1 FGB GLB1 TARDBP ALDH1A1 ERLIN1 SMARCC2 NASP NAP1L4 MRPL55 ME2 ALDH7A1 CRYL1 SARS2 KHSRP ANXA4 UNC45A CDC37 TSC22D1 HPR TFF3 DCTPP1 SLC44A1 LTF DNAJA2 CBX3 PC ACAA1 HK1 SOD1 VAMP8 SLC39A7 CFL2 TPM4 SRP72 TTC38 RPL9 PDHA1 RARS1 RPS21 SYNPO VILL S100A14 OAT CLTC ARPC4 TCERG1 TIMCC GADD45GIP1 TACC2 H2BC15 TES NPC2 PPIA NCSTN CC2D1A SERPIND1 FHL1 LMAN1 RPS13 PPM1G SNRPD2 HNMT AARS1 CRAT NDUFS4 RPL36 H2BC26 GZMA PRR15L EIF3M EIF3H NDUFV2 SORBS1 RUVBL1 RAB10 PCK2 SLC25A1 TGOLN2 STAT1 COMT RPIA NDUFA9 PPP1R12A EMILIN1 GAPDH SNRPB2 GORASP2 MRPL58 PSPC1 CCT2 EZR CRYZ AIF1 CTSZ TACO1 CLIC5 RPS11 FASN USH1C UGT2A3 ANPEP TMT1A DUT COA3 MMUT NAPRT NFS1 CBX5 LRPPRC PDCD4 CBR3 MRPL1 IDE RPS3A APEH SRP14 OXCT1 AGRN RNPEP SPTB EPCAM RPL35A TINAGL1 USO1 MRPL44 AK2 RPS25 AKR1D1 ANXA11 PFN2 MYH10 UBE2L3 DPYSL3 CLPP NUCLEOLIN AIFM1 TMSB10 LGALS4 CSTF2 DHX9 PGLS MUC5B KRTAP3-3 HNRNPK HNRNPD PADI2 ATP5ME AK1 MRPL45 GLS TBCA APOC1 PCMT1 RTRAF POF1B TIMM8B ABRAXAS2 SNRPE AP1B1 HRG YWHAG C1orf116 YWHAH ABHD14B CYRIB CASP3 MUC13 RPL27A CALML3 RPS3 ATP5MF GLIPR2 MBNL1 RPS6 RPS14 EPS8L2 GSS CTSG TWF2 BOLA2 CDA BPGM EEF1D FUBP3 ITLN1 FBP1 LAMA5 ATG3 EIF5 ACAT1 SMC1A PSMB9 CKB TOLLIP AK4 GOLPH3L B3GALT5 MYH11 RPLP0 ANG GMPPA RHOC RPL7A ABCF1 PGM1 EPB41L1 ERP44 PDLIM1 WARS1 GIPC2 FUCA1 PZP VAPB MARCKSL1 NPTN SMARCE1 TMED10 RPE UBE2I GCDH KRT33B CCL15 GRPEL1 TSG101 NHERF1 RBBP7 LUZP1 SYNM PLRG1 CPT1A CD44 S100P AZGP1 AP1S1 NDUFB8 LXN TMSB4X BICDL2 S100A16 ASPH NDUFB6 TPP1 CHMP1B AFG3L2 ADPRS PRPF40A SFXN1 PKP3 LYZ HSPA2 VPS37B ATP8B1 LMNB1 NDUFB9 AKR7A2 PBDC1 DTD1 PRPS2 DBNL LYPD8 SERPINB6 PPA1 GART CFI RPL12 PSMB1 AOC3 PRDX6 APOE PLXNB2 PLCB3 MTDH ORM2 FN1 ATP5F1C PTPN6 PDIA5 TDP2 MEP1A ELOB UCHL1 ATP6V1A RIDA GYPC ALB ABCB1 PFDN6 RPL27 H1-0 IL18 DSC2 VIM FLG2 PPP1R7 SRSF6 KRT85 H2AX GMFB HMGB2 GGCT CES2 COX5B SPAG9 EPS8 ZG16 TPM2 GANAB H2AC21 FKBP3 TFRC EIF4A2 ATP2A3 RMDN1 COX17 FARSA SERPINB3 PSMC4 RPL18 APOBR COL1A2 KRT9 ATP5MG APOA4 IRF2BP2 SERPINF1 EFHD2 EHHADH RPLP1 ANXA7 UBE2V1 MRPL18 RDH11 TRIP10 SLMAP KRT20 DAP MAT2A TPM3 MRPL53 SKP1 PLIN3 LUC7L2 C19orf33 NDUFA5 PYM1 PARVA CDHR5 ECHDC1 H2BC21 TF ARPC5L ZZEF1 CA12 SF3B2 CAV1 OTUB1 AHCY HADH RTN3 HYOU1 CRIP2 YWHAB RBM39 MYO18A BANF1 ADH1C PSMC6 PSMB7 NUCB2 SARNP HINT2 RBP4 AK3 COL28A1 PTBP1 ACO1 TRA2A STK24 EHD1 ILF3 EML4 ACSF2 RAP1A MTIF2 PITRM1 NME1 CNPY2 COPE ASPN CLINT1 IMPA1 PSME1 ATAD3A PLCD1 DKC1 RPL26 CD81 PLS1 SLC26A2 VPS35 PSAP AIMP1 RCN1 SNRNP70 APOOL GATD3 RPL10 DHRS11 NANS HPRT1 ACTR2 PURA LMNA RUVBL2 CAMK2D ASL TM9SF2 ETFB KRT80 DBI EHD4 COX7C SGTA APOO JPT1 PCNP HIP1R IDH3A CORO1A SIGLEC16 CAPNS1 CD2AP ACOT7 RPS27 CYCS TCEA1 UFM1 GPA33 VCAN MTHFS ATP5IF1 RCC2 GFPT1 STARD10 RTN4 GRN DDX1 XPNPEP1 SNRPF MTCH2 RAB2A MUC12 IGBP1 RNH1 ACTN4 COL12A1 FAHD1 LDHD COPB2 TRAP1 GOLGA4 DPYSL2 PYGB CMBL RPL28 DEK ANP32A KRT6A CAPN2 FBN1 HSPB1 ITIH2 UQCRQ NUCB1 PYCR1 ARGLU1 CLDN3 EEF2 CLIC1 RACK1 TALDO1 PKP2 APOB RAN TPI1 HADHA PSMD9 EPS15L1 EIF6 NUDC DLD GMFG FAM3C ATP5PO U2AF2 PAPSS2 ITIH1 RPL23A DYNLL2 GSN PLS3 RPL24 NEDD8 SEC22B HLA-A MYH14 S100A8 PRDX5 RAB1B FKBP2 LRRC59 COL14A1 HMGCS2 VWA1 EEF1E1 ACAP1 GRIPAP1 ACTN1 NAMPT MAN2A1 CALM1 LRPAP1 LAMTOR1 VDAC3 RAB14 TJP3 ITGA6 GALNT7 BPNT1 CST3 ACOX1 HAGH ISOC2 CMAS QDPR SLC25A5 MAPRE2 EXOSC4 TRIM31 VTN ITIH4 RPL10A PPA2 MLEC HNRNPR HCLS1 ALYREF SUCLA2 ATP1B1 PDCD5 MRPL12 AGPS PRPF19 HRNR ENDOD1 HSPA8 ZNF326 RPL36AL MRPS25 RAB7A ALDOA CFB FBLIM1 FLNA IQGAP1 TUBB4B CYB5R3 EEA1 SCARB2 OCLN APOF TXNRD2 VAPA HDDC2 LHPP EFNB1 STARD5 ANKFY1 MRPL49 ITGB1 CCDC124 PRKAR2B IDH3G CAST SRSF4 MICU1 STXBP2 RPL11 PRKCSH TOMM40 CTNND1 TCP1 SERPINA3 ACO2 MCU ALDH6A1 TPD52L2 PDLIM5 BID MVP EPB41L3 FMOD SCO1 AP1G1 CRIP1 APMAP KRT17 IQGAP2 ECHDC3 ARCN1 LCP1 NAGK H3-4 NDUFAF2 ANXA3 CLU CTSS ADH1B TSTD1 CCT4 PPIB BGN PCBD1 ERO1A HNRNPF FKBP1A PLEKHA6 MRPL15 HSD17B12 ADIRF PCSK1N CSTA PDHB KNG1 ALAD FLII LRRFIP1 SAMHD1 FHL2 KRT15 KCTD12 COPS4 PKIB EVL CLIP2 IDH2 BPHL ATP6V1G1 APOD PSMB4 OCIAD2 RPL30 HBD GON7 MECP2 ARHGDIA H1-5 NAA10 LRG1 MTHFD1 GOLIM4 GSR ERAP1 ENTPD5 SH3BGRL3 ITLN2 SRSF2 RPS15 MYL9 HPX RPS16 ECH1 HDHD3 KRT33A HNRNPDL AHSP PML SDC4 HSBP1 NARS1 FKBP4 FLOT1 SRSF1 LAMC1 ATP5PD MRPS33 FLOT2 CWC15 EIF3B GBP1 TXNDC5 FAM3D ACTB SBSN PRDX3 ENO1 RABEP2 FAU VPS4B CHDH CROCC NID2 DYNLL1 COL1A1 OXSR1 ATP5F1D NHSL3 NDUFB7 PLG C4BPA TXN CA1 NDUFS3 SART1 S100A11 TNS1 NDUFA8 SH3GLB1 MAP7 MRPL24 AZU1 DSC1 PDIA4 ANKS4B TOMM22 RALA TRMT112 ADD3 CALD1 RPN1 CLIC4 HMGA1 HSD11B2 H2BC5 GOT1 TSFM SEC24C MPDU1 PGK1 COL5A2 F2 ERLIN2 SCAMP2 SF3A1 RHOA MARCKS MRPL46 ALDH5A1 EPX CEACAM7 HNRNPU TXN2 NSFL1C CAPZA2 YWHAQ KRT31 LMOD1 GFM1 PSMC2 GUCA2A TSPAN8 GPD2 NSF RPL37A CHMP1A SLC25A11 CYB5B TRIP11 MUC4 CSTB RAB18 EIF3I FLNB PHB1 FABP1 TTR BCAP29 PRSS8 KARS1 CCT8 LAD1 HBE1 TAP1 MRPL48 UPF1 SRP9 ACLY MTAP TMPO DLAT ACTBL2 EBP RPS8 COXFA4L3 MYO15B TRIM28 LCN1 NUP153 TOM1 KRT82 CARHSP1 BAX EIF4EBP2 HSP90AB1 HEXB PEA15 PDIA6 TPMT HMGN2 COG3 MAPK3 SRPRB ANXA1 UQCRC2 PDCD6IP CPSF6 FTH1 C1QC SPCS2 NAP1L1 CTNNA2 FGG NFU1 RAB35 HSD17B10 SPTAN1 CNDP2 CCS ITGA5 ACTG1 SUGT1 PRRC1 ABCD3 ATP6V1H FAS PDXK SERPINA1 APEX1 TXNRD1 CCT7 APOA2 CSDE1 PYCARD RAB5C NUDT5 MRPL17 TUFM SPTBN1 GALNT3 PARP1 COX7A2L PRG3 ABI1 ARPC5 PAFAH1B1 HNRNPUL2 ATP5PF RALB CBR1 GOLPH3 ACSL5 SYAP1 YBX1 AHSG ASRGL1 CAVIN3 RPL35 TFG GMPR2 ACADM SNX5 FDXR APCS CANX PFKL EEF1G HBA1 POLR2E NIBAN2 CASP7 GSTP1 DARS1 EPPK1 ATP5MK SLK ACADS FABP2 CALML5 CLTB STRAP MRPS7 BDH1 ATP5F1B WFDC2 TIMM13 PSMC3 ENDOG GRHPR FUBP1 GMDS HSP90B1 PRKDC RPL3 SRI KRT2 A1BG ROCK2 SYNPO2 NENF SPTA1 EVPL STOML2 PPM1B GGACT DCTN2 HNRNPH1 OPTN SNX9 KIAA1217 MAN2B1 GNPNAT1 GNG12 PIN1 SOD3 LUM SRSF7 NTPCR ALDH9A1 FBL LPP ACADVL VCP SNRPD1 OSBP APPL1 MTX2 IMPDH2 PPP3CA DCD NOP58 EIF4A3 VARS1 BUB3 CHMP5 NDUFV3 C1QBP G3BP1 EEF1B2 AKAP12 COTL1 KIF5B PDXP MANF C1S ERH RPL26L1 USP14 RANGAP1 TXNDC17 RBM8A SERPINC1 CGN TPM1 SLC25A24 THRAP3 DNAJA3 TCOF1 CASP14 AGR3 POSTN KLK1 DNAJC3 NDUFA10 KRT5 RP2 KANK2 AGR2 IGF2BP2 DHRS7 MAT2B HK2 SDC1 CRK WDR1 APOH PTGR1 RPN2 SF3B3 HPGD ADAM10 IDH1 GPX1 EMC2 TOMM70 ITGB4 DDX17 DSG2 GDI2 ANP32B G3BP2 TAGLN TRPM4 DHRS4 CTSB RPL21 MAVS SBDS ARFIP1 GUK1 PTGES3 RPS10 TMT1B PAK2 SPATS2L SFPQ MUC2 LIN7C DCTN6 RAB5B HARS1 PGAM1 PNPT1 MXRA7 TSLIG3B MRPL2 SHMT2 VDAC1 CCDC6 SNX1 S100A10 ST6GALNAC6 MYO1C MYL6B SNRPA OGN PSMD1 FARSB DAP3 SERPINB1 PPP1CB CSRP1 HNRNPA2B1 GLOD4 LGMN RPSA PSMC1 UGGT1 SNU13 LASP1 PMPCB CEACAM1 HDGFL2 MESD ST3GAL4 NDUFB3 GP2 ESD NDUFS7 DDAH2 LETM1 DENR SSRP1 ATP2A2 SCIN GTF2F2 HSPG2 AFDN GALM CCT3 AMBP ECHS1 CIRBP MRPL14 SH3BGRL EIF2S2 GTF2F1 DNAJC8 AUH L1CAM SLC25A3 ACAT2 ETFA H1-4 CNBP H3-3A CFL1 METAP2 ZYX DYNC1LI2 CLDN7 ZC3H15 TTLL12 SAFB PSMB10 RPL4 LTA4H UBA52 AFM BABAM1 RPL22 SLC1A5 LAMP1 PLP2 PPP2R1A NDUFAB1 ATP1A1 DGLUCY EIF4A1 COLGALT1 UQCRH BSG MRRF OSTF1 PAICS BLOC1S2 COQ3 CD59 TMEM109 GPD1L RNASE1 HDGF LSM2 EIF4E GFER ARPC3 CA4 ATP1A2 KRT1 KRT19 CFH FER1L6 BRK1 TFAM CAPRIN1 C9 RPS24 MYO1A MCCC1 MATR3 CHMP3 NDUFB5 AGFG1 APIP MBOAT7 CDH1 FKBP5 PDIA3 CHTOP GNS MSN AQP8 HNRNPUL1 TUBB4A TMED9 KRT14 PAG1 ADD1 ALDH1B1 LLGL2 PRKAB1 GLG1 MRPS11 ESYT1 PSMA2 BASP1 PCBP1 SSH3 RCSD1 HSPE1 MAPK1IP1L MYO1D NDUFB10 HNRNPM RAB6A GAK PSMA6 PSMD4 LACTB ACSS1 SRRM2 PSMD6 DCTN1 REEP5 PARK7 H1-10 ITGA3 HGS SCP2 FXYD3 CCAR2 DSG1 ELAVL1 HNRNPAB RAB27A CORO1B RPS18 AHNAK FIS1 NDUFA7 PRELP CRYM HBB CNN2 HBG1 PGM2 HSPD1 PKM TIMM44 SRRT DNPH1 SSR3 SDHA TJP1 GOLGA2 MRPS17 NDUFA6 MRPS6 SLC16A1 DIABLO COPB1 GLRX RPL8 PFDN5 FUS VDAC2 GRSF1 PSIP1 ARPC2 KRT18 AIP LSM5 PGRMC1 MIF NUMA1 HNRNPL NEB CD177 KRT16 RNPS1 TWF1 NUP62 COQ8A CHMP4B CALML4 HDLBP ASS1 SEC13 MRPS23 PHPT1 AGMAT MAPRE1 PPIF MRPS22 CP GSTK1 SHTN1 NDRG2 KRTAP11-1 TGM2 PPP2R2A ELOC FAM162A PPP1R14B MIA3 APOA1 NDUFB4 SNX3 PTGFRN MTPN HNRNPA3 GOLGA1 TLN1 BCKDHA CD99 LDHA PPP1R1B DSTN RPLP2 IARS2 TUBB8 H4C1 RPL23 KRT10 ACADSB RPL29 HMGN4 COX4I1 PLPBP PURB HSPH1 LONP1 HMGCL ARRB1 CMC1 ATP6V0A1 SPINT1 EPB41L2 KIF13B COX6C ASAH1 TM9SF4 IDH3B EDF1 SDSL VCL LAMB2 PA2G4 CDV3 HACD2 CTSC ACSS2 ACIN1 FBLN2 ABRACL CKAP4 CAVIN2 CDK5RAP3 LBR IVD OPA1 PREP RAB21 FAM120A HADHB COQ9 NPM1 ATP5PB P4HB CRKL ACP1 RANBP1 SRSF3 ARHGAP1 NOLC1 UQCRB HSD17B4 BLVRB IST1 FLNC PLEC TGFBI LARP1 CTNNA1 CLTA DLG3 TJP2 STMN2 RPL18A CALR DES MRPS9 WASL ATIC COA6 FABP5 MRPL40 TBCB HIGD1A VTI1B GOPC BCAS1 APPL2 USP5 HTATIP2 ATP5F1A CLCA1 EFNB2 CAPN5 ANXA13 HSDL2 FLG MISP TPRN PNP NDRG1 EMC8 MZB1 RPL17 PRDX2 GALK1 HINT1 MYLK CAVIN1 COPZ1 SF3A2 PSMD2 RNASET2 RPL5 KLC4 PSMC5 SPINK1 GMPPB NIPSNAP2 LTBP4 RABAC1 STX4 MDH2 CLYBL PFKP CAPZB DAG1 ANXA5 RAB8A F11R SUPT16H HIBCH GOLM1 SDF2L1 SLC26A3 TAGLN2 ILF2 EML2 RPS5 TIMM8A GCSH MRPL43 YBX2 NDUFS5 PAFAH1B3 ADH5 GYS1 CD5L NXPE1 INF2 SEC23B TKT BCAT2 VTA1 H2AC7 CLCA4 TPT1 DPP3 ATP6V1D ABCC3 CENPV ANK1 CD46 PUF60 EIF4B RPRD1B ARPIN PSMA3 MAPK1 ZNF207 NDUFS8 SMS SND1 KRTAP3-2 ARHGDIB TXNDC12 RPS19 PAM16 DDC RETSAT SEC61G MRPL39 ZC3HAV1 BTF3 PEX14 CNOT3 HSD17B11 MGST2 CPNE3 NDUFV1 NDUFA13 COL6A3 PHB2 LMNB2 PPP2CB CAPN1 SQOR PRKAR2A GNAQ IMMT HLA-B TST LRRFIP2 PDCD10 CTSD ABHD11 NNT CDC42 STX12 COPA GNAS S100A4 MAOA SDF4 CAND1 ATP2B1 GALNT5 VSIG2 EWSR1 PSMB8 GOLGA5 GLRX5 TRA2B DCPS MLPH SNW1 HCFC1 MRPL9 FCGBP SH3GL1 MVD SCFD1 SSB ETF1 CORO1C SERPINH1 ATP12A CTNNB1 MRPL47 NAPG CHMP6 DDX5 HNRNPC XRCC5 ANXA6 LGALS7 TMOD3 GLO1 TRIM25 RBM14
Column: gutjnl-2020-321466supp004.xlsx-Sheet1-Unnamed_1

Paper: PMC8108289
